Paper: PMC12412935
Gene lists read by software from the paper's tables and supplementary files (Rummagene). Names were converted to human gene symbols, whatever the organism studied; row order is not kept.

Column: pone.0331040.s006.docx-0-Genes
Genes (8): TNF FABP6 OCLN MUC2 MMP3 MMP9 CLDN1 SLC10A2
